Paper: PMC5065090
Gene lists read by software from the paper's tables and supplementary files (Rummagene). Names were converted to human gene symbols, whatever the organism studied; row order is not kept.

Column: mp201697x4.xls-FINAL_neutropenia_exome_results-GENE
Caption: Click here for additional data file
Genes (888): A2ML1, ABCA12, ABCA13, ABCA2, ABCA4, ABCA8, ABCB8, ABCC1, ABCD2, ABCD4, ABCG8, ABHD1, ABHD18, ABHD6, ABHD8, ACACB, ACAD10, ACAN, ACKR1, ACOT4, ACTMAP, ADAM28, ADAM29, ADAM30, ADAMTS17, ADAMTS3, ADAP2, ADAR, ADAT1, ADGRE1, ADGRG6, ADGRV1, ADISSP, ADRB1, AFDN, AGBL4, AGK, AHNAK, AIF1L, AIPL1, AKAP12, AKAP9, AKNA, AKT1S1, ALDH9A1, ALG1, ALMS1, ALOX12B, ALOX15, ALPK2, ALS2, ALS2CL, AMDHD2, ANKFY1, ANKRD11, ANKRD30A, ANKZF1, ANXA9, AOC2, AOX1, APBB2, APOB, ARHGAP24, ARHGAP31, ARHGAP39, ARID1A, ARID3B, ARID4B, ARMC1, ASTN2, ASXL3, ATAD5, ATG9B, ATP1A4, ATP8B2, ATR, ATRNL1, ATXN7L1, AVEN, BAALC, BABAM2, BARD1, BBS1, BBX, BCAM, BCAR3, BCAT2, BCCIP, BCL11B, BCL3, BDH2, BLOC1S4, BOC, BPIFB1, BRCA1, BRCA2, BRWD1, BTBD16, BTBD8, BTN3A2, BUD13, C11orf16, C12orf60, C17orf107, C1orf174, C1orf87, C1orf94, C2CD2, C6orf132, CABP2, CACNA1B, CADPS, CALCR, CAP1, CAPN13, CAPN14, CARD14, CARD8, CARF, CARS1, CASKIN2, CASP10, CASZ1, CAT, CBS, CCDC116, CCDC136, CCDC184, CCDC198, CCDC27, CCDC63, CCDC73, CCDC74A, CCL17, CCL8, CCT7, CD44, CD5L, CDC42BPB, CDH26, CDHR2, CDK1, CDK3, CDK5R2, CDK5RAP2, CDYL2, CEACAM18, CELSR2, CENPF, CENPP, CEP170, CEP192, CEP350, CEP85L, CES4A, CFAP57, CFTR, CGNL1, CHD1L, CHN2, CHRM5, CHRNA6, CHST12, CILP2, CIP2A, CKAP5, CLCN2, CLEC9A, CLSTN2, CLTCL1, CMTM5, CNDP1, CNST, CNTRL, COL2A1, COL6A6, COL7A1, COLGALT2, COMMD9, CORIN, CPTP, CRB1, CRP, CSF3, CSF3R, CUL7, CYB5R2, CYB5R5, CYBRD1, CYP1A2, CYP27A1, CYP2C18, DBF4B, DBT, DCAF5, DCLRE1B, DCT, DDIT3, DDX59, DDX60, DEF8, DEFB132, DGKG, DHPS, DHX34, DIP2C, DLAT, DMPK, DNAH1, DNAH11, DNAH17, DNAH7, DNAH9, DNAJC16, DNMBP, DOP1B, DPH1, DPP10, DPP4, DPP9, DPYSL5, DTNB, DUOX1, DYNC1LI2, DYNC2H1, DYNC2I1, DYSF, E2F8, ECT2L, EEF2K, EFEMP2, EHBP1, EHHADH, EIF2AK1, EIF2B3, EIF3J, ELAPOR2, ELK3, ELP2, EMB, EML2, ENPP2, ENTR1, EP400, EPHB1, EPS8, ERBIN, ERMP1, ESCO1, ESF1, ETFBKMT, ETV4, FAHD1, FAM111A, FAM149A, FAM167A, FAM171B, FAM184B, FAM186A, FAM187B, FAM194C, FAM20A, FAM234A, FAM53A, FANCM, FASTK, FAT2, FBLN2, FBN2, FBXO44, FBXO47, FBXW9, FCHO2, FERMT1, FGB, FGF6, FIG4, FILIP1, FIMP1, FKBP10, FKBP7, FMO1, FNIP1, FOCAD, FOXRED1, FTCD, GALM, GALNT11, GALNT12, GALNT17, GALNT7, GARIN1A, GAS6, GBA1, GBP6, GCC2, GCLC, GDA, GDF9, GEMIN5, GK2, GLRA3, GLS2, GNAS, GNL1, GNRHR, GOLGB1, GPATCH1, GPLD1, GPR179, GPR83, GRIA1, GRID1, GRIK1, GRIK3, GRIN3A, GRM7, GRXCR2, GSDMD, GSDME, GSN, GSTM5, H1-3, H6PD, HACL2, HAPLN3, HCN4, HDAC9, HEATR1, HEPACAM2, HERC6, HHIP, HIP1R, HLCS, HMCN1, HPSE2, HROB, HS1BP3, HSD17B13, HSPA4, HYAL4, HYOU1, IBTK, IFIH1, IFIT1, IFITM3, IFT122, IFT54, IGDCC4, IGF1R, IGLL5, IKZF4, ILF3, INO80, IP6K3, IPO11, IPO4, IQGAP3, ITGA10, ITGAX, ITGB4, ITIH4, ITLN1, ITPRID1, IZUMO4, JAKMIP3, KASH5, KAT2A, KAT6B, KATNIP, KCNG4, KCNIP4, KCTD19, KCTD21, KCTD3, KCTD6, KHK, KIAA0319, KIAA1143, KIAA1549, KIAA1586, KIF12, KIF17, KIF24, KIF2B, KIFC1, KLHL8, KMT2E, KNOP1, KRT9, LAMA2, LAMB3, LAMC3, LCA5, LCN2, LCTL, LDAH, LGALS4, LILRB5, LMF1, LMO7, LMTK2, LPP, LRIT1, LRP10, LRP1B, LRP2, LRRC42, LRRC49, LRRC58, LRRC75A, LRRC8C, LRSAM1, LTA4H, LTBP4, LY6G5B, LY86, LYST, MAB21L4, MAK, MAML1, MAML3, MAP1S, MAP2, MAP3K19, MAP3K4, MAP3K7, MAP6, MAPK8IP2, MAPKBP1, MAST4, MBOAT7, MCEMP1, MCF2L, MCL1, MCPH1, MECR, MED12L, MEGF11, MEGF6, MFSD11, MGAT4B, MICAL1, MICU1, MICU3, MIDEAS, MIF, MINDY4, MLH3, MMD2, MNS1, MOB3C, MOCS1, MOGAT2, MOXD1, MPEG1, MPHOSPH9, MPPE1, MRPL22, MRPS28, MRPS5, MS4A2, MTHFS, MTSS1, MUC16, MUC17, MUC2, MUC5B, MXD1, MYCBP2, MYF6, MYH10, MYH13, MYH7B, MYLK, MYLK4, MYO1C, MYO1F, MYO5C, MYO7A, MYOM3, MYPN, N4BP2, NAA15, NAGK, NASP, NAT10, NAT8, NAV2, NBEAL1, NCAM2, NCOA3, NCOR2, NDUFAF6, NEB, NECAB2, NEK8, NET1, NHSL3, NLGN1, NLRP8, NOCT, NOD1, NOP9, NOTCH3, NOTCH4, NOX5, NPC1, NPHP4, NPPA, NR1H3, NR2C2, NSUN2, NUDT18, NXPH3, OAS3, OCA2, ODAD4, OLFM2, OLFML2A, OMA1, OR10G8, OR10T2, OR11H6, OR12D2, OR1K1, OR1L1, OR2AT4, OR2W3, OR4A15, OR51G2, OR5D14, OR6V1, OR8B4, OR8K3, OR9G1, OSCP1, OTOA, OTULINL, PADI3, PADI6, PAICS, PAK6, PALD1, PAPLN, PAPPA, PARD3, PARD3B, PARP12, PARP15, PARP2, PAX4, PAX5, PCBD1, PCDH1, PCNX2, PCNX3, PCSK5, PDCD11, PDZD2, PELI3, PER1, PEX11G, PFKFB3, PFKP, PGBD1, PGM1, PHF2, PI4KA, PIK3AP1, PIK3C2G, PIK3R5, PINK1, PKD1L1, PKD1L2, PKHD1, PLA2G3, PLA2G4E, PLAC8L1, PLCB1, PLCB2, PLCG1, PLD1, PLD2, PLEC, PLEKHH1, PLEKHN1, PLEKHS1, PLIN4, PLOD3, PLXDC1, PLXNB2, PML, PNKD, PODXL2, POFUT3, POM121L2, PPARGC1A, PPM1F, PPP6R1, PRDM1, PRRG4, PRUNE2, PSEN1, PSG6, PSKH2, PSMG4, PTAFR, PTDSS2, PTGIR, PTPN14, PTPRD, PTPRG, PTPRN2, PTX4, PUS7L, QRICH2, QRSL1, QSER1, QTGAL, R3HDML, RAB17, RAD52, RADIL, RAI14, RAMP3, RAPH1, RBBP6, RDH10, REG1B, RELL1, REXO2, RFT1, RGS12, RGS3, RIC1, RIMBP2, RINL, RMND1, RMP64, RNF31, RNF44, RNF5, ROCK1, RPTOR, RRAS, RRBP1, RSF1, RUSC2, RYR3, SACK1A, SAMD12, SAP130, SARS2, SBK2, SCIN, SCN10A, SCUBE3, SDAD1, SDK1, SDSL, SEC14L5, SEC31B, SELP, SERINC2, SGCG, SGIP1, SGO2, SGSM3, SHANK2, SHOC1, SIK1, SLAIN1, SLC12A3, SLC16A7, SLC17A4, SLC22A14, SLC22A16, SLC24A4, SLC25A47, SLC26A8, SLC27A5, SLC29A3, SLC2A5, SLC34A3, SLC35F1, SLC38A7, SLC39A10, SLC39A4, SLC3A1, SLC44A3, SLC4A11, SLC4A3, SLC6A17, SLC7A5, SLF2, SLK, SLX4, SMAD4, SMARCAD1, SMC2, SMCP, SMYD2, SNPH, SNRNP48, SNRPA1, SNX14, SORBS1, SORD, SORL1, SPAG6, SPAG8, SPATA25, SPATA31E1, SPCS3, SPEG, SPINK5, SPMAP2, SPRY4, SPTA1, SPZ1, SRPK1, SRSF12, SRSF2, SSH2, STAB1, STAMBPL1, STARD9, STEAP4, STON1, STX11, SUGT1, SUN2, SUSD3, SVEP1, SVIL, SYNE1, SYNE2, SYNGR1, SYT1, SYTL2, TAAR6, TAF1C, TANC2, TAP2, TAS1R1, TAS2R39, TAS2R7, TASOR2, TBC1D15, TBX15, TBXAS1, TDRD5, TDRD9, TECTA, TEDC1, TFR2, TGM5, THEM6, THOC6, THSD7A, TIAM2, TIGIT, TLN2, TLR9, TMEM117, TMEM131, TMEM260, TMEM270, TMTC4, TNFRSF10A, TNFRSF25, TNS4, TNXB, TOP1MT, TOP3A, TOPORS, TRAP1, TRAPPC11, TRAT1, TREX1, TRIM24, TRIM41, TRIO, TRIOBP, TRPC6, TRPM1, TRPV4, TSHR, TSPAN19, TSPAN32, TTC14, TTC33, TTC5, TTLL12, TTLL9, TTN, TTYH2, TTYH3, TUBB1, TUBGCP3, TUBGCP4, TULP4, TUSC3, UBAP2, UBE2R2, UBN1, UBQLN3, UCN2, UGT1A8, UIMC1, UNC13C, UNC13D, USH2A, USP19, USP20, USP40, USP47, UVSSA, VARS2, VASH2, VHLL, VNN1, VPS13A, VPS13D, VPS18, VPS35L, VPS37A, VPS37B, VPS8, WARS1, WASF1, WDR7, WDR81, WFS1, WHRN, WRAP53, WSCD1, XDH, XIRP1, XPO4, YEATS2, YIF1A, YIPF1, ZBTB14, ZC3H7B, ZCRB1, ZDHHC14, ZDHHC19, ZFAT, ZFP30, ZFPM2, ZFYVE1, ZGRF1, ZNF101, ZNF169, ZNF214, ZNF225, ZNF234, ZNF256, ZNF341, ZNF407, ZNF417, ZNF418, ZNF423, ZNF471, ZNF496, ZNF510, ZNF512B, ZNF546, ZNF618, ZNF623, ZNF626, ZNF644, ZNF672, ZNF679, ZNF683, ZNF727, ZNF749, ZNF76, ZNF777, ZNF778, ZNF823, ZNF831, ZNFX1, ZPLD1, ZSCAN22, ZSWIM5

Column: mp201697a.nxml--Unnamed_12
Caption: or combined meta-analyses (Supplementary Data 3, QQ plot given in Supplementary Figure 8, λGC=1.11). **Table 2**  Exome array meta-analysis top 10 variantsPSAPL1, SORCS2ZNF679PLECMUC16SLCO1B7, SLCO1B3PADI6ACANA2ML1ZCRB1, PPHLN1RIMBP2
Genes (8): ADGRL2, AQP8, C1orf87, GSAP, HS3ST3A1, SLITRK1, TMEM100, TMEM26

Column: mp201697a.nxml--Gene
Genes (7): A2ML1, ACAN, MUC16, PADI6, PLEC, RIMBP2, ZNF679

Column: mp201697x5.xls-100KB-Gene
Caption: Click here for additional data file
Genes (77): AK3, AKAP13, ARHGAP26, BLOC1S5, BMP6, BRD10, CACNA2D1, CCDC74B, CD274, CDC37L1, CDH13, CEP162, COL18A1, CYB5R4, DMAC1, DMRT1, DMRT2, DMRT3, DOCK8, EEF1E1, ERMP1, FOXD4, GLDC, GLIS3, HBA2, HBM, HBZ, HSBP1, IL33, IMP4, INSL4, INSL6, JAK2, KANK1, KCNV2, KDM4C, KLHL25, MLANA, MLYCD, MPG, MRAP2, MZT2B, NPRL3, NUBPL, PCBP3, PDCD1LG2, PGCKA1, PLGRKT, PLPP6, POLR3K, PTPN18, PUM3, RANBP6, RCL1, RELL1, RFX3, RHBDF1, RIC1, RIPPLY2, RLN1, RLN2, SLC19A1, SLC1A1, SMARCA2, SMPD4, SNAP91, SNRNP25, SPATA6L, TBC1D5, TPD52L3, TRAM1L1, TUBA3E, TXNDC5, UHRF2, VLDLR, VMA22, ZNG1A

Column: mp201697x1.doc-2-Gene
Caption: Click here for additional data file
Genes (10): AKAP9, ASTN2, CLHC1, FAM234A, GRIK3, LYST, PAK6, SMARCAD1, STARD9, UBAP2
